Paper: PMC13724368 (part 4 of 4)
Source: Rummagene, which extracts columns of genes from supplementary tables. Genes are given as human symbols even where the study used another organism, and not in the table's order.

Column: Table7.docx-0-Gene_symbols_1
Genes (60): A2M ACTN2 AKAP10 APOH BRPF3 CAPZB CDC37L1 CLEC1B CTSW DGKA DGKQ DOCK5 EHD2 F2RL3 FGG GATA3 GNA14 GNB1 GNG13 GNGT2 H2AC6 H3C13 H3C8 HDAC1 IFNA13 IFNA6 ISLR ITPR2 KIF15 KIF20A KIF26B KIF4A KIFC2 LCK MAFF MAPK3 MMD NFE2 P2RY12 PECAM1 PIK3CB PLA2G4A PRKACA PRKCB PRUNE1 QSOX1 RAD51B RASGRP1 RNF11 SERPINA1 SH2B3 SPP2 TAGLN2 THBS1 TNFSF4 TTN TUBA4B TUBB4B VEGFA WEE1

Column: Table7.docx-0-Gene_symbols_2
Genes (60): AAMP ACTN4 AKT1 APOOL CABLES1 CARMIL1 CDC42 CLEC3B CTTN DGKB DGKZ DOCK6 EHD3 F5 FHL1 GATA4 GNA15 GNB2 GNG2 GP1BA H2BC21 H3C14 HABP4 HDAC2 IFNA14 IFNA7 ITGA2B ITPR3 KIF16B KIF20B KIF27 KIF4B KLC1 LCP2 MAFG MAX MMRN1 NHLRC2 PCDH7 PF4 PIK3CG PLCG2 PRKACB PRKCD PSAP RAB27B RAD51C RASGRP2 RSU1 SERPINA3 SHC1 SRC TAX1BP3 THPO TOR4A TUBA1A TUBA8 TUBB6 VEGFB WIPF1

Column: Table7.docx-0-Gene_symbols_3
Genes (60): ABCC4 ADRA2A ALB APP CABLES2 CBX5 CDK2 CLU CXCL5 DGKD DOCK1 DOCK7 EIF2AK1 F8 FLNA GATA5 GNAI1 GNB3 GNG3 GP1BB H3-3A H3C15 HBA1 HGF IFNA16 IFNA8 ITGB3 JAK2 KIF18A KIF21A KIF2A KIF5A KLC2 LEFTY2 MAFK MFAP3L MPIG6B NRGN PCYOX1L PF4V1 PIK3R1 PLEK PRKACG PRKCE PTGS1 RAB31 RAF1 RBSN RUFY1 SERPINA4 SIN3A SRGN TBXA2R TIMP1 TP53 TUBA1B TUBAL3 TUBB8 VEGFC YPEL5

Column: Table7.docx-0-Gene_symbols_4
Genes (60): ABHD12 ADRA2B ALDOA ARRB1 CALM1 CCL5 CDK5 COL1A1 CYB5R1 DGKE DOCK10 DOCK8 ENDOD1 FAM3C FN1 GATA6 GNAI2 GNB4 GNG4 GP5 H3-3B H3C2 HBB HMG20B IFNA17 IFNB1 ITGB5 JMJD1C KIF18B KIF21B KIF2B KIF5B KLC3 LEPROT MAGED2 MFN1 MPL ODC1 PDGFA PFN1 PIK3R2 PLG PRKAR1A PRKCG PTK2 RAB5A RAP1A RCOR1 RYBP SERPINE1 SNCA STX4 TEX264 TIMP3 TPM1 TUBA1C TUBB1 TUBB8B VEGFD YWHAZ

Column: Table7.docx-0-Gene_symbols_5
Genes (60): ABHD6 ADRA2C ANXA5 ARRB2 CALU CD109 CENPE COL1A2 CYRIB DGKG DOCK11 DOCK9 F13A1 FCER1G FYN GLA GNAI3 GNB5 GNG5 GP6 H3C1 H3C3 HBD HRG IFNA2 IGF1 ITIH3 KDM1A KIF19 KIF22 KIF2C KIF6 KLC4 LGALS3BP MANF MFN2 MPP1 OLA1 PDGFB PGRMC1 PIK3R3 PPBP PRKAR1B PRKCH PTPN1 RABGAP1L RAP1B RGS10 SCCPDH SERPINF2 SNN STXBP2 TF TLN1 TRPC3 TUBA3C TUBB2A VAV1 VPS45 ZFPM1

Column: Table7.docx-0-Gene_symbols_6
Genes (60): ABL1 AHSG APBB1IP ASAH1 CAP1 CD36 CFD CRK DAGLA DGKH DOCK2 ECM1 F2 FERMT3 GAS6 GNA11 GNAQ GNG10 GNG7 GP9 H3C10 H3C4 HBE1 HSPA5 IFNA21 IGF2 ITIH4 KIF11 KIF1A KIF23 KIF3A KIF9 KNG1 LHFPL2 MAP3K7CL MGLL MYB ORM1 PDLIM1 PHACTR2 PIK3R5 PPIA PRKAR2A PRKCQ PTPN11 RAC1 RAPGEF3 RHOA SCG3 SERPING1 SOD1 STXBP3 TGFB1 TMEM140 TRPC6 TUBA3D TUBB2B VAV2 VTI1B ZFPM2

Column: Table7.docx-0-Gene_symbols_7
Genes (60): ACTB AK3 APLP2 BCAR1 CAPZA1 CD63 CFL1 CSK DAGLB DGKI DOCK3 EGF F2R FGA GATA1 GNA12 GNAS GNG11 GNG8 GRB2 H3C11 H3C6 HBG1 IFNA1 IFNA4 IRF1 ITPK1 KIF12 KIF1B KIF25 KIF3B KIFAP3 LAMP2 LY6G6F MAPK1 MICAL1 MYLK ORM2 PDPK1 PHF21A PIK3R6 PPM1A PRKAR2B PRKCZ PTPN12 RAC2 RAPGEF4 RHOB SELENOP SH2B1 SOS1 SYK TGFB2 TMSB4X TRPC7 TUBA3E TUBB3 VAV3 VWF ZNF185
